Paper: PMC3989281
Source: Rummagene, which extracts columns of genes from supplementary tables. Genes are given as human symbols even where the study used another organism, and not in the table's order.

Column: pone.0095114.pdf-2-Transcript
Genes (12): ATG4A, DVL1, FZD4, HSP90AA1, KGD4, PDHX, SLC7A3, SOX4, UBAP2, WNT7A, YWHAG, ZP2
